Paper: PMC7267769
Source: Rummagene, which extracts columns of genes from supplementary tables. Genes are given as human symbols even where the study used another organism, and not in the table's order.

Column: 12906_2020_2954_MOESM1_ESM.docx-1-gene_name
Caption: pneumonia and having good ADME properties were obtained (as shown in Supplementary Information Table **S1**)  Additional file 1:Table S1. Active ingredients and ADME parameters of YD. Table S2. Target information of related active ingredients. Table S3. The relationship between active ingredients and potential targets
Genes (103): CYP19A1, ESR1, CYP3A4, JUN, CHRNA7, BCL2L1, PTGS1, ABCG2, MAPK14, ESR2, CCNB1, PIK3CG, RHO, FOSL1, CTNNB1, CYP1A1, VCAM1, OPRK1, IL4, IL2, MAPK8, CDK2, ACHE, XIAP, KDR, TOP2B, IL1A, MAPK1, CDK1, HNF4A, PGR, MET, TLR4, AR, CCND1, CDKN1A, NPM1, INSR, CCL2, NOS3, RELA, RUNX2, HIF1A, HTR2A, BAX, NR1I2, MDM2, HSPA5, PCNA, IL6, FASN, NCOA1, ICAM1, CDK5, CASP3, AKT1, SLC2A4, IRF1, FN1, MMP1, ERBB3, CAV1, VEGFA, ALB, PRKCA, MMP9, HSF1, F2, PARP1, GNRH1, PPARG, TGFB1, CHRNA4, GRM1, ERBB2, MYC, RB1, GJA1, APP, EGFR, E2F1, IGFBP3, NFE2L2, HSPB1, EGF, SERPINE1, AHR, PPARA, FOS, GRM5, GNRHR, PTGER3, CTSD, CHRM1, CRH, GSK3B, PTGS2, PRKCD, HMOX1, ACACA, INS, BCL2, TOP2A

Column: 12906_2020_2954_MOESM1_ESM.docx-2-gene
Genes (101): NOS3, CCNB1, PIK3CG, CDK1, PTGS1, MAPK8, ESR2, CDKN1A, MDM2, PPARA, RELA, AR, MMP1, SLC2A4, INSR, KDR, MAPK14, ERBB3, INS, CHRNA7, RB1, VCAM1, RUNX2, IRF1, ERBB2, TGFB1, GNRHR, CCND1, CCL2, MAPK1, TOP2A, CTSD, MYC, MET, HSPB1, OPRK1, EGFR, VEGFA, HTR2A, PTGER3, GJA1, CDK2, NCOA1, CASP3, ABCG2, IL2, IL6, TOP2B, HNF4A, CHRNA4, NFE2L2, IGFBP3, BCL2L1, BCL2, PPARG, CYP19A1, ACHE, ALB, HMOX1, EGF, FOSL1, PTGS2, PRKCA, NR1I2, CTNNB1, SERPINE1, PGR, CYP1A1, PCNA, IL1A, NPM1, CRH, GRM1, ACACA, FASN, AHR, CYP3A4, XIAP, IL4, PARP1, ICAM1, CHRM1, CDK5, AKT1, JUN, HSF1, GSK3B, PRKCD, GRM5, FOS, TLR4, HSPA5, MMP9, BAX, GNRH1, E2F1, CAV1, HIF1A, FN1, F2, APP
